Paper: PMC13660129
Source: Rummagene, which extracts columns of genes from supplementary tables. Genes are given as human symbols even where the study used another organism, and not in the table's order.

Column: 12967_2026_8690_MOESM2_ESM.docx-0-Target_genes
Genes (7): CD274, GAPDH, HLA-A, HLA-B, HLA-C, IFNLR1, VEGFA
